Paper: PMC12354852 (part 1 of 4)
Source: Rummagene, which extracts columns of genes from supplementary tables. Genes are given as human symbols even where the study used another organism, and not in the table's order.

Column: 41467_2025_62818_MOESM1_ESM.pdf-3-ARID3B
Genes (14): ARID3B, SAMD4B, HHEX, ARID5B, ZBTB7A, RBM10, ZMAT2, ZMIZ1, MXI1, GPN1, ZSCAN31, SOX2, EXOSC6, SMYD3

Column: 41467_2025_62818_MOESM1_ESM.pdf-3-Unnamed_1
Genes (13): MXI1, TIGD2, ZSCAN31, ZMAT2, ZNF48, SOX5, MED12, ARID3B, HHEX, ZMIZ1, EXOSC6, ZBTB7A, SOX2

Column: 41467_2025_62818_MOESM1_ESM.pdf-4-SAMD4B
Genes (12): ZSCAN31, SOX2, MXI1, ZMAT2, HHEX, SMYD3, RBM10, EXOSC6, ZBTB7A, ZMIZ1, GPN1, ARID5B

Column: 41467_2025_62818_MOESM1_ESM.pdf-4-Unnamed_1
Genes (11): ARID3B, SOX2, ZNF48, ZBTB7A, HHEX, ZMAT2, TIGD2, ZMIZ1, SOX5, EXOSC6, MXI1

Column: 41467_2025_62818_MOESM1_ESM.pdf-11-Unnamed_1
Genes (6): ZNF335, ERCC6, SLTM, FUBP1, MED12, XPA

Column: 41467_2025_62818_MOESM3_ESM.xlsx-Sup_Data_1-Unnamed_2; 41467_2025_62818_MOESM3_ESM.xlsx-Sup_Data_2-Unnamed_1; 41467_2025_62818_MOESM3_ESM.xlsx-Sup_Data_2-Unnamed_8
Genes (1088): VANGL1, FGF6, SLC29A4, C3orf18, SLC20A2, SLC24A1, IMPG2, SLC7A6, TEX2, TMEM63B, TMEM60, CLPTM1L, LNPK, ROBO3, CRELD1, TMEM161B, SUSD3, LEMD3, DCHS2, HEPACAM2, TECTA, CLCNKB, ZFYVE27, ATP11B, NIPAL3, SLC6A16, SEL1L3, MINAR1, PARP11, GDPD4, PRRT4, ATP2B1, PAQR4, GALR3, SYS1, SLC10A3, CMTM6, HAVCR2, SLC16A13, C11orf24, SLC2A14, MZT2B, B3GNT2, FAABTP, CDH24, ARMH3, ATP8B3, TMEM135, ATP2B4, MIP, FAM180B, LRTM2, WDR90, ITPRIPL2, PANX2, FAXDC2, SLC67A2, MPZ, TMEM179B, PODXL2, SARAF, SLC9A9, NEMP1, BEST4, TMEM86B, SLC39A11, CALHM3, SYNE4, KIRREL2, CYBC1, TMEM128, ORAI1, DPY19L3, SLC38A5, CLEC6A, BEST2, TSPAN32, SLC4A3, OR52A1, ACKR2, TMEM170B, SMIM8, NDST2, MLNR, LHFPL2, LY6G5C, SLC37A2, TAS2R14, RALGAPA2, FLRT1, RHBDL3, JAM3, SERINC5, LMBRD2, GPR75, ARLN, SNX14, SLC31A1, DSG1, ENG, GPATCH2L, CCR7, TRDN, ZDHHC24, CD47, SLC5A5, CMTM1, PLPP7, GBP2, AQP3, VSIG4, GPBAR1, METTL2B, TMEM106A, SLC26A11, TMEM190, LEMD2, SLC60A1, C1QTNF6, GPR63, FITM1, EVA1B, NSRP1, CPLANE1, CDCP1, C12orf76, GDPD1, SMIM11, TMTC4, SLC4A7, PLEKHM3, GPR135, GP1BB, UNC5B, TMEM129, TVP23C, PLVAP, SUCO, RMP64, VSIG10, INTS5, KLRC1, LINGO3, CDHR2, MRGPRF, SLC12A9, SLC16A9, ST3GAL3, CD72, FAM234B, IL33R, TMEM203, OPN1SW, KLRF1, BST2, GRAMD1A, S100A10, NCR3LG1, TMEM164, TTYH2, CD53, MS4A4A, CCR4, CEACAM19, SLC18B1, TMEM259, LRRC37A3, TCTN3, ADGRE2, TAF1D, IFT140, CELSR3, ABCC10, PRRT1, METTL25, NECTIN2, SLC9D1, RETREG3, SUPT20H, ATP1B2, MGAT5B, CIP2A, CRB3, FAM209B, FUCA2, SNORC, VSTM4, RHD, MC1R, SLCO1A2, PMEL, ITFG1, NFASC, ILDR2, C1orf50, SMCO2, KISS1R, CFAP65, TMEM158, SLC35G1, IL18R1, CHST2, ADGRA3, PNLDC1, C6orf89, TAS2R4, B3GNT4, CXCR2, AQP8, CD79B, CD7, EFCAB14, TMEM107, GYPA, IL17RA, ATP8B4, TMEM181, ZMYM5, GPER1, SLC35A2, DEXI, SLC24A3, SLC7A7, CD34, ARMCX3, TMEM163, TCTA, SLC45A4, CEP120, ARSK, GOLM1, FADS6, MOSPD3, OPN3, TMEM86A, LDAF1, LST1, CLCN4, PIANP, IFITM2, ALKBH5, SNX29, CD101, ELAPOR2, NCEH1, TMEM127, TYW1B, CATSPERG, RUFY2, EMC10, AIG1, TSPAN12, HTR3B, SPRED1, TMEM67, ITM2C, KCNQ5, SLC52A2, LRCH3, JAML, LPCAT2, MUC12, LRRC8E, CD151, MCUB, TMEM184B, SYNGR4, LRRTM4, KCNQ4, LRRC4B, CCDC167, TNFRSF13C, OTOP2, CDON, SLC39A8, ST8SIA5, OTULINL, GALNT7, MS4A3, SLC28A3, CCR6, SLC22A15, NINJ2, ENTPD8, ANKLE2, ULBP2, KCNS1, TMEM120B, SELPLG, ADGRA2, IL20RB, PTAFR, PTH2R, KRTCAP3, TMEM51, LRRC32, SLC6A20, RTP3, GPR84, HAPLN4, MFAP3L, BRI3, SLC46A1, TMEM185B, CLSTN1, BLCAP, IL13RA1, OR1E1, MEGF9, CLDN9, GCNT2, SLCO6A1, MUC4, ZDHHC5, ITGAE, SLC35D4, CHST11, PEAK3, TMEM121, KREMEN1, RHBDD3, TRPV4, CD83, LPAR5, OR13A1, TMEM88, PAN3, TAS2R3, CDHR4, CYB561D2, SLC9A7, OR3A1, SPINT1, REEP3, DYSF, SLCO4C1, FAM174A, APOL1, ANO6, PGAP6, CCDC50, SMIM10, TMEM231, SLC22A23, OR8G5, ICAM4, NLRP6, LTB4R, TMIGD2, CBARP, KLRC3, DPY19L1, CR2, TMEM267, DENND4C, ROM1, DSC2, SYNE3, CLDN6, UQCC3, TMEM242, CLSTN3, ADGRG5, ST6GALNAC4, VMA21, ST3GAL5, RRH, CKLF, IGFLR1, TMEM39B, HHLA2, PIGQ, ENTPD1, GPR180, FZD9, ITGA7, SUSD1, SLC68A1, GLT8D2, UQCC4, ATP1B3, TMEM43, TMC7, ATP11C, CTXN1, CMTM4, SLC23A2, SEZ6L2, TANGO6, GAL3ST4, IL17RE, MRGPRX2, IGSF1, CLDN15, OR8A1, TPBG, FZD2, SIGLEC10, CARD19, ZDHHC23, SLC24A2, TMEM145, NCR3, GPR162, RABGAP1L, MGAT3, PEAR1, TMX4, IL27RA, GPR19, RADX, TM2D3, CD164L2, CNTNAP3B, TLCD2, CMTM2, KCNK13, RETREG2, TMEM209, MAS1L, LRIG2, ANO9, IGSF9, SLC38A9, FAM209A, ZBED8L, LRRN2, ANTKMT, TMCC1, TMBIM1, ITGAM, FER1L6, SLC46A3, TSPAN15, SLC4A11, GJC1, ATP1A4, CLECL1, MBOAT1, RGSL1, SLC67A1, GPR153, DPY19L4, ARMCX1, TGFBR3L, RMC1, GDAP1, FLVCR2, TMEM217, F2RL1, HEATR5A, ATP13A2, TMEM134, CLDN7, TRPM5, OR14C36, B4GALT7, CLCA2, ARMCX2, FRRS1, EOGT, IL17RC, PI16, HBG2, PCDHB2, DENND5B, FNDC4, ELP6, SPG11, ST7, SLC41A1, TLCD1, TMEM183A, SLC10A4, MIGA1, OSCAR, TLCD3A, CD276, BTN3A2, HAS1, SHISA4, PRRT2, SUSD6, EFNA3, SCARF2, KCNC3, MTNAP1, TBC1D19, ORAI3, WDR26, SLC3A2, MEGF8, RHCE, LYSET, TMEM18, CYB561D1, DLG2, ADGRG3, ERMAP, TMEM81, MIA2, NECTIN1, CCR2, RHEX, SEZ6, RHBDL1, SLC38A12, SLC2A11, KHDC1, FAXC, SLC44A5, LRRC25, TMEM54, CDH18, PANX3, TMEM69, NIPA2, SMPD2, TMEM92, TMEM170A, SEMA6B, TMEM156, TMEM185A, LEPR, ZCCHC2, MUC15, SLC4A8, GET1, LLPH, NKPD1, TM6SF1, TVP23A, NALF1, MFSD6, IFI27L1, ATP6AP2, GGT7, SLC9A2, CELSR2, EMD, TMEM52, TMEFF1, LDLRAD3, SLC43A1, OR2W3, TMEM260, MGAT5, TMC4, ST3GAL2, SLC9A8, KCNE3, PCDHAC2, KCND1, LANCL1, BTN3A3, TMEM151B, R3HDM2, PNISR, FNDC5, EVI2A, UGT2A2, TMEM216, CDH15, CDH8, COA1, LAPTM4B, CD58, TAS2R5, CCDC9B, CEMIP2, VASN, ZPLD1, P2RX5, COL23A1, CD96, MANSC1, TMEM138, IL4R, IGDCC3, ODAD1, TMEM97, PCNX3, INAFM1, SLC35F3, ZDHHC21, SH3TC1, GTPBP1, SIT1, RPAP2, SLC48A1, LTAP1, SLCO4A1, XG, YJEFN3, DLK1, IL20RA, TMEM87B, N4BP2L2, PLXDC1, LY6G6C, PCDHB1, TMEM45A, CMTR2, ATP9A, TRAM2, S1PR5, VN1R1, SLAMF1, PTTG1IP, CNIH3, GJC3, SLC60A2, TPBGL, OTOF, GPR3, TSPAN14, CD37, BAMBI, GPR137C, KLRK1, SIGLEC9, SLC26A4, RIPOR1, DUOXA1, CNNM3, FRYL, RNFT2, COLQ, DRAM2, TPCN2, TSPAN9, CTAGE1, TAFA2, PODXL, DMAC1, SORCS1, SMIM12, SLC37A1, IL17RB, ELAPOR1, GALNT18, CCDC25, SLC23A3, TMPPE, SLC22A1, MIMS2, SLC35E4, PHETA1, KIRREL1, SLC15A4, TLCD4, SLC35D3, TMEM177, MFRP, ZDHHC6, QSOX2, TMEM94, TMEM101, SLC71A2, FAM174C, GPR156, OR2T4, GIMAP2, ENHO, ZDHHC14, CATSPERD, DLK2, ADGRD1, KLRC2, TSPAN10, TMC5, SMIM14, GPR137, SLC30A10, NPTN, DGCR2, SLC9A5, TMEM248, SLC44A2, SCN8A, MPZL3, LRRC37B, SLC26A2, KCNJ15, HCN3, TXNDC15, EFNA4, MANBAL, NKG7, SMIM3, PLPP6, TBC1D5, LYPD3, JAKMIP3, TMEM14A, CDH26, RELL1, TMEM131, DISP2, SYNGR3, ESYT2, SLC66A3, SMIM24, GFRA3, SLC26A7, KREMEN2, SYPL2, GPR65, IL1RAP, FZD5, FUT4, RPRD1B, GYPE, WDR83OS, SLC33A2, SECTM1, TMEM238, DSG2, GP5, NSUN3, OR2AT4, ITGAX, CLEC4A, CATSPER3, ORAI2, SEMA4C, LSMEM1, MFSD2B, CRLF1, FAM234A, GDPD3, TMEM219, TMEM154, SLC35F2, TMCC3, POM121C, TMCC2, ALG10, HBD, UPK3BL1, CNEP1R1, SLAMF7, CLEC2D, GRPR, LRRC37A2, LRCH1, SLC38A8, TPCN1, CNST, DIPK1B, SIDT2, CLDN11, MILR1, TMEM198, TEX10, FAM24B, GDPD5, MFSD1, TMEM14B, ATRN, LYNX1, VANGL2, LAG3, CHST3, PLEKHB2, CD226, TMEM62, SLC6A19, CDHR1, TMEM182, NIPA1, LYSMD4, ENDOD1, MOSPD1, MEST, FAM3D, TSPAN3, TMEM74B, IL17REL, SLC5A12, CACNA2D4, AQP10, PRR7, OR7D2, ELFN1, SAXO6, SLC37A3, CD300A, C1orf162, PTGDR2, SDC3, CDH17, GPR34, NBEA, KLRG2, SLC31A2, RHBDD2, CNPPD1, SLC49A4, SLC39A5, DIPK1A, LRFN3, GRAMD2A, GIPR, CNTNAP1, RHBDF1, TSPAN5, WBP1L, BRICD5, ZDHHC13, LMBRD1, PACC1, ARSL, ZMYND12, MS4A6A, REEP4, ARMCX6, TMEM68, BPNT2, NT5DC1, MFSD12, SSMEM1, LMBR1, NINJ1, SLC38A2, ATP1B1, TAS2R13, TMEM80, SLC9B1, VIPR1, OR2T33, ESAM, QTMAN, PRRG1, IFRD1, SLC22A10, MARVELD1, NRM, ADGRB2, HJV, ZDHHC1, NCR1, TMEM150A, TAS2R19, IL18RAP, DCHS1, ADGRG1, STRA6, ACBD4, TMEM126B, SMIM15, TSPAN4, SLC38A1, KLRG1, CD84, SMAGP, F2RL3, FAM171A1, TMEM9B, MPZL1, TMEM218, LINGO1, GOLM2, ITGB7, TM2D1, GJD3, CD82, CARNS1, ZP3, ANO7, CNNM2, SEMA4B, NLGN3, TMEM116, MBOAT7, TMEM245, ZDHHC12, ABCG4, IGSF3, PCDHB3, SIGLEC12, SMIM19, TMEM25, PAQR6, ST6GALNAC3, PARP16, VIPR2, TMEM234, ZFTRAF1, AGPAT4, SERF1A, PLPPR3, SPPL3, OR2T12, SLAMF6, B3GNT5, TMEM273, IRGQ, ZDHHC18, FAM241A, CLIP4, FOCAD, SLC35G2, CATSPER1, NETO2, ZDHHC20, CCDC141, NDFIP1, DCST2, CCR10, CLCN6, NLGN2, TSPYL5, GPR161, CLDN12, CD22, TAS1R1, SLC39A3, CELSR1, PCDHB7, UBALD1, GALR2, LPAR6, BTNL9, FXYD7, PABIR3, ICAM2, ATPSCKMT, TMEM38A, SLC35G5, TMEM59, MYADM, GPR35, SLC26A6, CALHM5, AMIGO1, SLC75A1, SLC34A3, TP53I13, CADM2, KCNK5, SMCO4, ASIC1, SELENOK, CDH19, TMEM41B, TREML2, MCAM, CD99L2, TTYH3, TMEM237, SLC6A6, SLC16A10, TMEM243, IGDCC4, KCNJ4, TXNDC16, CCDC159, GPR160, TMEM53, CD69, CAMSAP2, SLITRK5, SMIM20, DCBLD2, ABHD12, XK, ALOX5AP, FLVCR1, TMCO4, WBP1, LRRC8D, SLC10A7, ACKR5, P2RY11, ERMARD, IZUMO4, TMEM144, METTL15, XKR3, LRIT3, ENTREP3, BCAM, CLDN23, UNC5CL, FZD4, TMEM175, SETD5, CASD1, SMIM7, HBEGF, MCEMP1, P2RX6, CLDND2, GRINA, TMEM63A, TLCD5, TSPAN7, SPATA9, CNGA3, SIGLEC8, DHX36, OR2AG2, TSLIG3B, RELT, VNN2, CNTNAP4, VSIR, DCBLD1, HACL2, ZDHHC7, TMEM44, SETD1B, SPRY4, ANTXR1, AMIGO2, CCRL2, PRRT3, CYB561A3, KCNS3, SLC41A2, TM7SF3, IGSF8, BTN1A1, GPR45, NEMP2, XKR8, LTB4R2, INO80C, RGS9BP, TMEM254, TMEM64, TSPAN18, STMN1, CLDND1, PRRG2, MIGA2, GINM1, PLAAT4, TMEM184C, C3AR1, TMEM192, IFITM1, ITGA10, SLC2A12, LRRC8C, MXRA8, SLC43A2, SLC41A3, RMDN2, SLC35D2, ABCC6, ARL6IP6, LRFN4, ODR4, TRIQK, SEMA6C, TSPAN6, GPR146, OR2B6, VMA12, CATSPERE, PWWP2A, IZUMO1, LRIG3, TRAM1L1, GRAMD1C, FNDC3B, TMEM200B, APOL4, NPDC1, SVOPL, SLC35A5, RHBDF2, METTL21A, CCNJL, LRIG1, ST7L, ERVFRD-1, TMEM106B, BTN2A2, ICOSLG, FAM8A1, NCAM2, ST6GALNAC6, EPHX3, PCNX1, RGS5

Column: 41467_2025_62818_MOESM3_ESM.xlsx-Sup_Data_1-Unnamed_3
Genes (1082): GPR162, GALR3, SLC49A4, KCNS3, CLDN12, FAM234B, LDAF1, ARMCX6, ESYT2, TMC4, CATSPERD, OR3A1, CD69, TMEM163, CIP2A, RPRD1B, NLGN3, SLC9A7, TMEM242, ITPRIPL2, TMEM9B, FZD2, SLC6A20, C1orf162, SLC68A1, C3AR1, KCNE3, ARL6IP6, LRIT3, PAQR6, FAM234A, SPINT1, TAS2R3, HJV, ENTREP3, SLC37A1, SLC7A6, BEST2, LNPK, NPDC1, TMEM62, AIG1, GALNT18, MTNAP1, SEZ6L2, OR2AT4, SLC37A3, WDR90, TSPAN10, ANKLE2, PMEL, SEMA6B, XKR8, CYB561A3, S100A10, PIGQ, PRRG1, TMEM25, QSOX2, TMEM237, ST3GAL3, SLC23A2, TMEM121, TMEM63A, PODXL2, NCAM2, CDON, MFSD12, SNORC, CLDN11, RHD, SLCO6A1, IZUMO1, SLC26A7, MARVELD1, RUFY2, TMEM164, GPR161, TMEM259, LRTM2, TRPV4, HBG2, LYPD3, MANBAL, ORAI2, SLC38A2, TMEM44, VN1R1, ELAPOR1, ADGRG1, CHST3, SPPL3, FAM241A, SEMA6C, GPR3, CNTNAP3B, CCR2, LEMD3, MC1R, TAS2R19, SLC9A5, METTL2B, TMEM106B, SIGLEC9, NIPAL3, SLC35A5, MXRA8, CD72, NCR3, TMEM248, RETREG3, NSRP1, CATSPER3, SLCO1A2, MCEMP1, MIP, PCNX3, PLPP7, TMEM267, GPR75, S1PR5, TMC7, TMEM209, TMEM203, KLRG1, GGT7, SLC10A4, SLC24A2, SLC29A4, NINJ1, CLEC2D, IL13RA1, SLC38A9, OR2B6, CD300A, VMA12, GPR34, PCNX1, DCST2, CCDC141, CD164L2, FOCAD, IFI27L1, IL17REL, SYNGR3, CDH24, ADGRG5, SIGLEC12, TNFRSF13C, SLC60A2, DEXI, SLC35D3, GBP2, TMPPE, ST6GALNAC6, CCR7, ADGRE5, TRDN, CDCP1, NCEH1, CDH15, FNDC3B, PTH2R, SLC4A3, OR7D2, ADGRA3, FXYD7, GDPD1, ATP8B3, PHETA1, ADGRE2, TMEM245, ST6GALNAC3, GJC3, MLNR, ROBO3, DENND5B, MIGA2, LRFN3, IFITM1, GPR35, PCDHB7, RMP64, GRAMD1A, KCND1, NT5DC1, MBOAT1, DLG2, GPR180, LRRC25, NDFIP1, TP53I13, SLC6A6, MFSD1, F2RL3, JAKMIP3, LEPR, TMEM74B, ELAPOR2, SYS1, ARMCX1, GET1, TVP23A, OR14C36, OR52A1, SLC44A2, MUC15, ARMCX2, FAM171A1, RADX, KLRK1, SLC6A16, TGFBR3L, FGF6, COA1, RRH, SCN8A, AMIGO1, ZDHHC20, SORCS1, CLEC6A, FITM1, CNPPD1, NETO2, SLC35E4, GPBAR1, TMEM151B, LAPTM4B, SLC9A9, UNC5CL, PABIR3, CPLANE1, ABHD12, SLC35A2, TRAM1L1, SLC26A4, DCHS1, PRRT4, TMEM88, TAS1R1, CCDC9B, TCTA, PTAFR, ZDHHC18, SLC38A12, PTGDR2, KCNK13, SLC31A1, SLC2A11, ST7L, METTL25, RTP3, TMEM86B, ATP1B2, PRRT2, LY6G6C, ODAD1, GRINA, TAS2R4, KIRREL2, CNTNAP1, MOSPD1, ZDHHC13, OR2T4, TMEM238, MINAR1, B3GNT4, P2RY11, SIGLEC10, JAM3, TMEM38A, CD83, SLC60A1, BTNL9, ATRN, PRRT3, LMBR1, DGCR2, CALHM5, METTL21A, TMEM45A, TMEM234, B3GNT5, FZD9, CD79B, LRIG3, IGDCC3, MIGA1, EFCAB14, TMCC2, SLCO4C1, KCNQ4, SLC33A2, TMEM67, OR2T33, NDST2, CCNJL, SETD5, C1QTNF6, SLC30A10, CLDN7, SPG11, TMCC3, TVP23C, SLC67A2, PCDHAC2, ESAM, CNTNAP4, MCUB, INAFM1, LRIG2, INTS5, VSIG4, CEP120, ERVFRD-1, CEMIP2, ITGB7, SCARF2, CD7, TMCC1, TSPAN12, CLSTN3, OR8G5, SECTM1, SLC16A10, KCNJ15, CELSR1, GOLM2, FAM8A1, TMEM198, METTL15, CD34, TPCN2, CDH19, TMEM52, RHBDF1, SLC75A1, LRRC8E, CCDC50, DRAM2, CYBC1, TMEM144, FZD5, SLC37A2, APOL4, CCR10, LY6G5C, EVI2A, MYADM, C3orf18, GPR63, CRB3, ATP2B1, SLC39A5, LRRC8C, XK, IL17RA, SLCO4A1, CRELD1, GPR19, RHBDD2, AGPAT4, GPR65, MAS1L, FLRT1, PLXDC1, SLC38A1, WBP1L, SLC24A3, TAS2R5, TMEM181, SLAMF6, ST3GAL5, SLC45A4, IL20RB, LTB4R2, PNLDC1, SHISA4, TPCN1, FAM209B, ZDHHC1, WDR83OS, CLDN23, CCR4, PRR7, IL17RB, GCNT2, RETREG2, NEMP1, SLC66A3, MFAP3L, DPY19L3, ALG10, PAQR4, AQP8, SLC5A5, WDR26, UNC5B, PNISR, ZCCHC2, SLC10A7, SLC39A8, DPY19L4, GIPR, CD226, CR2, GPR160, IFITM2, SLC35D4, SMIM12, IGSF8, SLC67A1, PIANP, TMEM150A, TMEM18, SLC38A8, IGSF3, CMTM6, TMCO4, CDH17, NBEA, IFRD1, UPK3BL1, R3HDM2, TSPAN4, OR2W3, FNDC4, SLC4A11, DHX36, ADGRG3, DMAC1, F2RL1, VNN2, ATP6AP2, EOGT, TMEM182, CATSPERG, PACC1, CDH26, ARMH3, TMEM135, VSIG10, FAXDC2, FAXC, RALGAPA2, CD58, NKG7, MCAM, SELPLG, NLRP6, OTOF, SUSD6, KREMEN2, SLC9A2, KCNJ4, ZFYVE27, ATP11C, CD276, ITGAM, ZP3, SLC9B1, SLC10A3, SLC16A9, TMEM161B, SLITRK5, TAS2R13, SARAF, TMEM200B, ATP2B4, PLEKHM3, LEMD2, BAMBI, CD84, RPAP2, TBC1D19, C6orf89, ITGA10, TMEM92, TMEM64, SMIM24, ITGAE, RHBDD3, CDHR4, ATPSCKMT, PCDHB2, GP1BB, DLK1, VSIR, SDC3, NSUN3, MILR1, PODXL, KREMEN1, GYPE, NINJ2, SETD1B, FUT4, LHFPL2, PEAK3, TMEM97, DPY19L1, TMEM156, YJEFN3, IL18RAP, TM2D1, CLCN6, DISP2, EMD, TMX4, TMEM175, GALR2, SLC22A10, TMEM81, ITGA7, B3GNT2, ZDHHC12, AQP10, TMEM219, BTN1A1, ZPLD1, SMIM10, SMIM15, SYNE4, SLC7A7, LRRC32, SLC35G2, TMEM158, CNNM3, SERF1A, GPER1, ZDHHC6, LRRC37B, PLAAT4, IL17RE, PEAR1, MPZL1, SERINC5, BRI3, TMEM101, SLC26A2, GYPA, MPZ, TMEM260, CADM2, UBALD1, TSPAN5, SLC35G1, ZBED8L, MEST, SMIM3, OR1E1, TSPAN18, TMEM185B, ANO7, NIPA1, CDHR2, KLRC2, LPAR6, SLC44A5, RMDN2, TMEM145, SLC35D2, PRRT1, HBD, TMEM51, VANGL2, SLC35G5, LMBRD1, PCDHB1, SLC43A1, SMCO4, SIDT2, PLEKHB2, TRAM2, ROM1, SLC9A8, ZMYND12, SH3TC1, MANSC1, HAPLN4, CYB561D2, RHBDL1, ARSL, ANTKMT, TEX10, SELENOK, TMEM128, CALHM3, CCDC25, CTAGE1, ABCC10, TMEM127, TMEM126B, MGAT5, GRAMD1C, TMEFF1, GFRA3, EMC10, PANX3, N4BP2L2, SLC9D1, SUPT20H, HAVCR2, FER1L6, ST3GAL2, TPBG, TMEM107, ATP13A2, KLRC1, UGT2A2, MIA2, FZD4, ENTPD1, UQCC3, KLRF1, TMEM41B, CARNS1, IL20RA, TMEM190, ITM2C, SLC12A9, ASIC1, TMEM129, WBP1, ZDHHC7, ATP1B3, TMEM87B, TMC5, EFNA3, IGSF9, SUSD1, CMTM4, CD96, ENDOD1, CLDN15, DCHS2, RHBDF2, VMA21, STMN1, KHDC1, GJD3, GPR84, TLCD1, CNGA3, TMEM94, VSTM4, TLCD3A, KIRREL1, ERMAP, SPATA9, HCN3, SMIM19, COL23A1, TSPAN32, CRLF1, IL17RC, CD82, SLC4A8, CDH8, MS4A6A, SLC28A3, GPR137, TSPAN3, HEPACAM2, TMEM86A, TMEM179B, CD101, MGAT5B, CYB561D1, LYNX1, ALOX5AP, C12orf76, IL33R, GPATCH2L, ARSK, GPR45, LRIG1, EVA1B, AQP3, TMEM184B, SEZ6, KCNK5, CCDC167, MFRP, PLPPR3, LRFN4, ZMYM5, LYSMD4, LLPH, PARP11, MGAT3, LRCH3, SEL1L3, PLPP6, FAM3D, JAML, NKPD1, LINGO1, ELFN1, ADGRD1, SLC6A19, TEX2, SLC46A1, OR8A1, TMEM243, DCBLD2, CNNM2, ST6GALNAC4, ELP6, DIPK1B, CKLF, SLC20A2, VASN, SLC24A1, MIMS2, NEMP2, GPR135, SYPL2, NIPA2, LRRC37A3, EPHX3, GP5, TAF1D, MRGPRX2, OR13A1, SLC31A2, TMTC4, SNX29, NALF1, TM7SF3, P2RX6, CLPTM1L, ST7, CD99L2, OPN3, LRRTM4, TMEM192, NFASC, IGSF1, RGSL1, SUSD3, PARP16, SLAMF1, DSG2, CLCNKB, SLC39A3, CHST11, ZDHHC14, TSPAN15, GAL3ST4, MEGF8, CASD1, SLC23A3, SIGLEC8, ZFTRAF1, TMEM68, ICOSLG, TRIQK, GJC1, INO80C, BST2, LINGO3, CAMSAP2, PI16, BLCAP, SYNE3, MS4A4A, TMEM63B, FADS6, C11orf24, AMIGO2, SLC26A11, FLVCR2, MPZL3, ZDHHC24, B4GALT7, TMEM216, TAFA2, TPBGL, RIPOR1, TMEM116, ODR4, NECTIN1, CMTM1, CD53, SLC2A14, GRPR, OPN1SW, CLDND1, HTR3B, SLC52A2, CLEC4A, ABCG4, LTB4R, MBOAT7, GIMAP2, SPRED1, SLC35F2, IGDCC4, GPR156, TMEM14B, LAG3, TRPM5, SNX14, GLT8D2, BCAM, DLK2, FAM180B, TMEM231, GRAMD2A, TTYH3, ARLN, FAM24B, CCR6, SMAGP, CNEP1R1, SLC39A11, TMEM170A, OTOP2, CLDN6, RNFT2, HAS1, REEP4, SMIM8, FRYL, HEATR5A, TCTN3, CATSPER1, SLC35F3, TMIGD2, DCBLD1, SLC4A7, KCNS1, SLC15A4, SLC41A2, SUCO, SLC38A5, SEMA4C, SAXO6, ITGAX, BTN3A3, TMEM54, SSMEM1, RGS9BP, LDLRAD3, IL1RAP, SLC18B1, ACKR5, PAN3, SLC2A12, TMEM138, ICAM2, TMEM218, SLC48A1, SMIM11, RABGAP1L, IL27RA, SLC26A6, C1orf50, XKR3, MEGF9, SLC22A15, DYSF, NLGN2, SLC41A3, HACL2, TMEM80, DENND4C, TXNDC16, CBARP, CLCN4, VIPR2, MZT2B, OTULINL, MFSD6, TMEM154, LANCL1, LSMEM1, GDPD3, TSLIG3B, SEMA4B, MUC12, SMIM7, P2RX5, ULBP2, FAM174A, TLCD4, XG, ADGRB2, TMEM53, SLC41A1, ALKBH5, SLC22A23, IL4R, ICAM4, FAM209A, TMEM184C, NPTN, ENG, TMEM69, CLDN9, CLDND2, ADGRA2, RMC1, SLC34A3, RELL1, KLRG2, CXCR2, RHBDL3, LTAP1, ENHO, TSPAN14, VANGL1, FLVCR1, LPCAT2, SMIM14, TTYH2, BTN2A2, NCR3LG1, SPRY4, ENTPD8, LRRC37A2, TECTA, SMIM20, GOLM1, TLCD2, ANO6, KRTCAP3, APOL1, ORAI3, TMEM131, TMEM59, PWWP2A, EFNA4, CEACAM19, TMEM106A, TSPAN9, BTN3A2, ITFG1, CELSR3, KCNC3, SLC43A2, LMBRD2, TM2D3, ILDR2, LRRC8D, FNDC5, ACKR2, SLC46A3, ST8SIA5, TM6SF1, DUOXA1, CD47, SMPD2, ANTXR1, CCRL2, PTTG1IP, CARD19, IFT140, PANX2, ZDHHC5, LRCH1, GALNT7, RGS5, ATP11B, CD37, GPR146, CNIH3, CATSPERE, TMEM14A, UQCC4, CLCA2, TXNDC15, BPNT2, NCR1, ERMARD, CD22, ZDHHC23, GINM1, MUC4, TMEM120B, CFAP65, TBC1D5, FAABTP, FRRS1, FUCA2, TMEM60, TMBIM1, GTPBP1, PRRG2, ABCC6, BEST4, CCDC159, CELSR2, GDAP1, IL18R1, NRM, TMEM254, BRICD5, LYSET, GPR153, KISS1R, CLIP4, TMEM43, DIPK1A, MOSPD3, CHST2, GDPD5, EFNA4-EFNA3, RHCE, OR2T12, ATP9A, TMEM273, CMTR2, TSPAN6, OSCAR, SLC5A12, VIPR1, ACBD4, IGFLR1, SLAMF7, COLQ, MS4A3, PGAP6, TREML2, TANGO6, CNST, NECTIN2, GDPD4, SLC16A13, ARMCX3, ANO9, ATP8B4, TMEM177, SLC3A2, CLSTN1, SLC71A2, LPAR5, TMEM183A, SYNGR4, PCDHB3, ATP1A4, CDH18, TMEM39B, LRRN2, STRA6, TLCD5, SLC22A1, PLVAP, OR2AG2, IZUMO4, TSPAN7, DSC2, TMEM170B, KLRC3, TMEM217, TSPYL5, MRGPRF, IRGQ, REEP3, SIT1, CDHR1, RELT, IMPG2, GPR137C, MFSD2B, HBEGF, SVOPL, DSG1, ATP1B1, CTXN1, KCNQ5, TMEM134, HHLA2, CD151, CACNA2D4, LRRC4B, SMCO2, ZDHHC21, LST1, QTMAN, CMTM2

Column: 41467_2025_62818_MOESM3_ESM.xlsx-Sup_Data_2-Unnamed_2; 41467_2025_62818_MOESM3_ESM.xlsx-Sup_Data_2-Unnamed_9; 41467_2025_62818_MOESM3_ESM.xlsx-Sup_Data_2-Unnamed_21
Genes (1078): SMIM24, LRRC8C, GPR180, IL33R, WBP1, DCHS2, ESAM, SLC28A3, MRGPRX2, TM7SF3, MIA2, PIGQ, CMTM2, NDST2, MS4A6A, CARD19, ERMAP, KREMEN1, FAM3D, CNNM3, PARP11, NIPA2, CNTNAP4, SLC2A12, LY6G5C, MEGF9, ST8SIA5, SPATA9, IRGQ, TRDN, EOGT, CCR4, BLCAP, NEMP1, SLC38A2, TLCD4, PLXDC1, IGFLR1, KLRC1, GBP2, SLC38A8, ATP1B3, CYB561A3, PTAFR, CD84, FUCA2, GLT8D2, HEATR5A, TMEM254, CLEC2D, CLSTN1, MFSD2B, NBEA, TAS1R1, ADGRG3, MIGA2, TMTC4, TMEM86A, ZDHHC12, PLPPR3, PMEL, DCBLD2, ARL6IP6, P2RX6, TMEM219, TMEM175, ANO6, RELT, ABCG4, QTMAN, SLC22A10, ITGB7, C1QTNF6, TMEM120B, FAXDC2, PLPP7, BTN3A2, LAPTM4B, GPR45, JAM3, ADGRB2, TMEM248, CELSR3, CCR10, TMEM94, SLC18B1, C12orf76, GPR3, CLEC4A, ITGAX, GPR135, NSUN3, UQCC3, CHST2, ELFN1, RGS5, FAXC, ANTXR1, ZMYND12, NINJ2, VNN2, GDAP1, SLC44A2, TSPAN3, PRRG2, MFSD12, GPATCH2L, SLC7A6, FAM234B, CEACAM19, CRB3, FOCAD, ADGRE2, GRAMD2A, CD300A, OR2AT4, TMEM25, ANO9, ITFG1, GALR2, MANBAL, TMEM231, RGSL1, CATSPERD, SLC26A2, SIGLEC8, CNTNAP1, ATP11B, TMEM54, SLC35E4, MFRP, SLC38A12, TXNDC15, TRAM2, RPRD1B, ABCC6, DPY19L3, ICAM2, SIDT2, CHST11, CPLANE1, FNDC5, RUFY2, PEAR1, SLC35D4, SLC26A11, TCTN3, IGDCC3, PLEKHB2, SLC12A9, HTR3B, CLDN12, PANX3, TMEM68, TANGO6, TVP23C, GALNT7, LINGO3, LNPK, EFCAB14, MGAT5, TMEM135, ZCCHC2, CDH24, SLC29A4, SPRED1, C3orf18, HBEGF, NETO2, SMIM15, TM2D1, GAL3ST4, SLC66A3, LDAF1, ABHD12, SLC7A7, GINM1, EMC10, RMP64, COL23A1, PLPP6, SLC22A15, KCNK13, NLGN3, SMCO4, LPCAT2, TMEM138, SLC35G5, SLC31A2, WDR90, PRRG1, GDPD3, MLNR, HCN3, TSPAN14, CDH15, LTB4R, TM2D3, IFT140, GIMAP2, PAQR6, VSIG10, DYSF, ST3GAL3, PI16, IL13RA1, DCBLD1, SLC6A16, CD72, CD22, SLC5A12, SNORC, RPAP2, LTAP1, PRRT2, EFNA3, NKG7, SLC48A1, SLC9A7, OR2T33, MEGF8, VSTM4, FAM180B, TRIQK, ANTKMT, SLC37A1, LYSET, SLC9A2, OPN3, ADGRA3, DSG1, SETD5, ABCC10, ITGA7, LST1, SLC33A2, SAXO6, OTOF, PRRT3, ZFYVE27, BPNT2, SIGLEC10, KCNE3, TSPAN18, CLIP4, SLC71A2, NPTN, TAS2R3, GRAMD1C, ADGRD1, TMEM170B, TCTA, TMEM14B, TLCD2, LPAR5, DPY19L1, LDLRAD3, CD96, NALF1, SLC46A1, CYB561D2, JAML, ZDHHC23, ATP2B1, SORCS1, QSOX2, NINJ1, ZDHHC6, KLRC2, SLC20A2, UNC5B, CLDND2, TSPAN7, LEPR, LRRN2, SLC26A7, CD164L2, PCDHB1, SLAMF7, SLC9D1, CDH19, SMIM8, KCND1, XKR8, LLPH, TSPAN4, SIGLEC9, DCHS1, MFSD6, GOLM2, MIP, NECTIN2, TMEM106B, DPY19L4, IMPG2, ATP11C, ZDHHC20, TMEM203, SLC16A13, KLRK1, TMEM116, TSPAN6, ORAI3, SUSD3, ITGAE, FAM171A1, GPBAR1, SPG11, FLVCR1, TMEM198, KCNK5, FXYD7, SUSD1, HACL2, CDHR1, TMEM14A, CR2, TMEM242, DRAM2, SYNGR3, TMEM59, CD276, ARSK, IFITM2, RHBDD3, VMA12, TMEM128, LY6G6C, DENND5B, NLGN2, KCNQ5, SEMA6C, ADGRG1, CAMSAP2, TMEM237, SLC6A20, SLC15A4, SELENOK, ST6GALNAC4, FAM24B, TMEM67, ATP1B1, C1orf162, DLG2, GDPD1, SLC67A1, ROBO3, ARMCX2, FITM1, PHETA1, ACKR5, ACKR2, DSC2, LPAR6, ELP6, LRRC4B, SLAMF1, FGF6, BRICD5, SMPD2, CLDN11, CDH8, MXRA8, SMIM7, TMEM41B, ZDHHC18, KIRREL1, LHFPL2, GPR19, CD47, S1PR5, SLC23A3, TLCD3A, OR8G5, TMEM38A, B3GNT4, LRIG1, OR14C36, TEX10, RHBDF1, CD226, SLC6A6, FADS6, SEL1L3, TMEM238, ZP3, SMIM14, LRCH1, SLCO4C1, IZUMO4, SLCO6A1, BTN3A3, XK, SLC23A2, TMEM43, PGAP6, ENTPD8, WBP1L, GPR65, PCNX1, TLCD5, NPDC1, VSIG4, MS4A3, CEMIP2, FZD5, NCR1, IL20RA, CADM2, B3GNT2, TSPAN10, TMEM145, ROM1, KLRG2, ALOX5AP, CLCNKB, RNFT2, SECTM1, SYNE3, CCDC159, KCNS3, FAM209B, FNDC3B, NRM, ELAPOR2, REEP3, TMEM164, TMEM18, CDH18, ARMCX3, MPZ, MUC12, VSIR, MINAR1, OSCAR, SLC43A1, TMEM218, F2RL1, CNEP1R1, TMEM234, GPR34, ILDR2, TMC5, TAF1D, SLC9A5, TMEM182, ST6GALNAC3, MUC4, GJC3, TMEM192, FLRT1, GPER1, KLRG1, CTXN1, ANKLE2, TMEM245, GPR160, DSG2, LRRC25, ODR4, LAG3, SLC5A5, NT5DC1, ITGAM, KLRC3, TRPV4, TMEM151B, KISS1R, TMEM92, ITGA10, SHISA4, FNDC4, CATSPER3, IL17REL, LRIG3, SETD1B, BTN1A1, SLC60A2, ARMH3, AQP10, ALKBH5, SLC10A4, ZDHHC7, ARMCX6, NIPA1, CCR6, TLCD1, TMEM184C, IFRD1, SELPLG, TMEM107, TMEM52, RELL1, MIGA1, NCR3LG1, CLCN6, CNIH3, SLC35A2, ULBP2, SLC16A10, TMEM39B, WDR83OS, SLC37A3, DHX36, CRELD1, CATSPER1, EFNA4, NDFIP1, TMEM260, ODAD1, TMEM181, B4GALT7, TMEM97, PTH2R, CLCA2, HHLA2, CLDN6, C11orf24, MYADM, FUT4, PIANP, SPPL3, ATP2B4, ARLN, TMEM9B, CMTM6, ZDHHC14, CD34, TMEM158, LRRC8D, SMAGP, SYNE4, TMEM190, AMIGO1, TMEM63A, SIT1, GRPR, TMEM161B, FAM209A, MOSPD3, TMC4, BRI3, FLVCR2, SMCO2, ENTREP3, TSPAN5, GGT7, F2RL3, TMEM45A, CLDN15, PCDHB3, MZT2B, SLC37A2, SLC10A3, TTYH3, MBOAT1, GPR153, CCR2, NKPD1, C6orf89, RADX, TMCC1, DLK1, GP1BB, ITPRIPL2, CYBC1, TMEM131, TMEM217, INAFM1, GPR162, TPCN2, OR2T12, SPRY4, CMTM4, BTN2A2, CEP120, UQCC4, CDCP1, IL17RA, TMEM267, OR8A1, NSRP1, PRR7, MFAP3L, MAS1L, OR2AG2, MCAM, GPR137, KRTCAP3, PWWP2A, SYS1, IL1RAP, IL18RAP, RHBDD2, GPR137C, SLC35A5, AIG1, SLC22A1, PNISR, JAKMIP3, OR52A1, CNNM2, C3AR1, LRCH3, CD99L2, PODXL2, IL17RB, RETREG3, ZMYM5, TMEFF1, SLC26A4, TMEM150A, ICAM4, SCARF2, SLC35G1, BEST4, IFITM1, LSMEM1, UNC5CL, KCNJ15, ESYT2, ATP1A4, FAABTP, TAS2R19, DGCR2, SLC45A4, LRRC32, BTNL9, NCR3, CCDC25, TSPAN32, SLC41A1, LRRTM4, ENDOD1, MRGPRF, TP53I13, CD58, ST3GAL5, SEMA4B, TMEM184B, DENND4C, MARVELD1, BCAM, TMPPE, ATP6AP2, CLEC6A, ERVFRD-1, DCST2, SYNGR4, WDR26, SLC9A8, NECTIN1, MFSD1, TTYH2, SLC52A2, TMEM273, RHBDF2, ATRN, EPHX3, OR7D2, SCN8A, SUCO, CD53, LRRC8E, ST7, LYSMD4, SARAF, NEMP2, TSLIG3B, MGAT3, TMEM216, PTTG1IP, MGAT5B, CLPTM1L, RALGAPA2, SLC10A7, TMEM86B, MPZL3, GTPBP1, PRRT1, TMEM53, PNLDC1, B3GNT5, CATSPERE, ZDHHC24, NFASC, LRFN4, SLC43A2, SMIM12, SH3TC1, TREML2, HAS1, CELSR1, CD79B, CCDC141, PCDHB2, TMBIM1, CXCR2, MS4A4A, TSPAN9, TRPM5, SERINC5, ANO7, SUPT20H, CDHR4, CNTNAP3B, TMEM259, CDH17, TSPAN12, S100A10, TMEM51, LRIT3, PAQR4, MIMS2, SLC38A1, TXNDC16, SLC9A9, SLC35G2, PANX2, GCNT2, PCDHB7, SEMA6B, SLC68A1, CLDND1, SEMA4C, TMEM144, APOL4, TMEM62, GPR75, SLC24A3, DIPK1A, UBALD1, TMEM177, CLDN7, CDH26, CD7, TMEM129, SEZ6L2, MTNAP1, ENTPD1, SLC39A5, CD83, TMEM127, TMC7, IGDCC4, ATP8B4, CLCN4, RHBDL1, SLC35D3, NCAM2, ZDHHC13, OR2T4, TM6SF1, MBOAT7, SLC30A10, IL18R1, GPR84, OR2W3, SLC39A11, TPBG, GDPD5, LRIG2, GET1, XKR3, TMIGD2, TMEM88, CD82, DISP2, EVA1B, OPN1SW, SLC2A11, FAM241A, IFI27L1, CNGA3, KCNQ4, VN1R1, GRINA, RETREG2, CCDC50, SIGLEC12, TPCN1, SLAMF6, CALHM5, SLC41A2, SLC41A3, ZFTRAF1, R3HDM2, CCNJL, CDON, RABGAP1L, ENHO, KREMEN2, ST7L, VIPR2, GP5, ARSL, KHDC1, KCNC3, TMEM121, GALR3, PABIR3, OTOP2, SLC46A3, GJD3, BEST2, SLC39A3, HBG2, ADGRE5, CBARP, SLC4A11, TNFRSF13C, MOSPD1, TVP23A, ATPSCKMT, METTL15, PTGDR2, TMEM69, TMX4, ZDHHC1, TMEM106A, CLDN23, OTULINL, SLCO4A1, TMEM87B, PODXL, MCEMP1, EMD, CD69, TMEM134, AQP3, COA1, ATP1B2, LEMD2, KCNS1, ST6GALNAC6, TMEM185B, LRTM2, ATP8B3, LANCL1, APOL1, TAS2R4, ENG, IGSF3, INTS5, TMEM154, LRRC37B, P2RY11, TBC1D5, RHCE, UGT2A2, CLDN9, METTL25, PARP16, IGSF1, TAS2R5, TPBGL, PRRT4, BAMBI, HEPACAM2, IL17RC, LYNX1, SLC4A7, SLC38A9, P2RX5, SNX14, STMN1, TAFA2, CMTR2, SLC34A3, TMEM81, SLC6A19, HAVCR2, PCDHAC2, TMEM126B, AMIGO2, GRAMD1A, VANGL2, FZD4, TSPYL5, VANGL1, CNPPD1, OR2B6, FZD2, GPR63, SLC26A6, PACC1, IL27RA, HAPLN4, FZD9, SLC9B1, RMC1, SLITRK5, METTL2B, SLC38A5, TAS2R13, CD37, MUC15, VASN, CD101, NCEH1, CCR7, OR13A1, SLC49A4, TECTA, SNX29, GPR35, FRYL, GPR161, CASD1, KCNJ4, GOLM1, TMCC3, SLC24A2, ORAI2, ARMCX1, MCUB, FER1L6, CKLF, CACNA2D4, SLC4A3, RTP3, N4BP2L2, SVOPL, ADGRG5, HJV, ELAPOR1, FAM174A, TMEM170A, SLC35F2, SUSD6, CARNS1, BST2, TMEM200B, SMIM10, ZDHHC5, SMIM20, SLC16A9, ZBED8L, GYPE, LRRC37A2, VIPR1, OR3A1, CIP2A, SEZ6, CCRL2, INO80C, SLC24A1, ADGRA2, SLC35D2, CMTM1, CTAGE1, SLC3A2, COLQ, LYPD3, SSMEM1, CCDC9B, SLC35F3, DLK2, TMCC2, GJC1, CLSTN3, AQP8, CYB561D1, SMIM3, CFAP65, PLEKHM3, TBC1D19, TMEM179B, ST3GAL2, DIPK1B, ICOSLG, KLRF1, SLC60A1, FAM8A1, MILR1, PLVAP, ZDHHC21, RHBDL3, CDHR2, SMIM11, SLC31A1, SDC3, DMAC1, SLC75A1, TMEM243, DUOXA1, REEP4, RGS9BP, CHST3, GIPR, IGSF9, LMBRD1, CCDC167, SLC2A14, RMDN2, GPR156, TMEM156, TMEM44, VMA21, CELSR2, STRA6, DEXI, LMBRD2, SLC67A2, GYPA, SLC22A23, NIPAL3, TRAM1L1, TSPAN15, ATP13A2, METTL21A, CRLF1, TMEM183A, LMBR1, LEMD3, GFRA3, CALHM3, SLCO1A2, TMEM63B, PCNX3, RIPOR1, ERMARD, HBD, SPINT1, TMEM209, AGPAT4, TMEM60, ITM2C, TMCO4, TMEM163, IGSF8, TMEM74B, RRH, OR1E1, FAM234A, TMEM80, SLC44A5, ASIC1, ZPLD1, KIRREL2, ACBD4, TMEM101, GDPD4, TGFBR3L, YJEFN3, TEX2, MPZL1, C1orf50, ATP9A, PLAAT4, LRFN3, PAN3, LRRC37A3, CATSPERG, XG, SLC4A8, CNST, SMIM19, SYPL2, GPR146, LINGO1, FRRS1, IL20RB, CD151, GALNT18, IL17RE, IZUMO1, SLC39A8, NLRP6, ALG10, RHD, MANSC1, TMEM64, MC1R, MEST, PEAK3, IL4R, EVI2A
